Paper: PMC7013034
Gene lists read by software from the paper's tables and supplementary files (Rummagene). Names were converted to human gene symbols, whatever the organism studied; row order is not kept.

Column: fphys-11-00047.nxml--MMP
Caption: uPARAP/Endo180 double-knockout mice die soon after birth (Wagenaar-Miller et al., 2007). As listed in **Table 6**  Involvement of MMPs in bone pathologiesMMP-1MMP-2MMP-3MMP-8MMP-9MMP-13MMP-14MMP-3 and MMP-9MMP-2, MMP-9, and MMP-13
Genes (6): MMP13, MMP3, MMP9, MMP8, MMP2, MMP14
